Paper: PMC13743939
Source: Rummagene, which extracts columns of genes from supplementary tables. Genes are given as human symbols even where the study used another organism, and not in the table's order.

Column: mmc2.xlsx-Supplementary_table1-Gene
Genes (931): FAM156B, COX8A, MORC4, TMEM218, SCN9A, CRH, FEZ1, DEFA1, PROCR, LIMD1, TREM1, DOCK8, ADAM12, BIN1, RGS10, HBEGF, GLB1, CNIH1, RBBP7, PLPPR2, TMEM45A, GBA1, SCAMP5, RANBP17, RMC1, CADM3, MNMIP1, ATP2B1, CD28, P3H4, RNASE1, CALM2, INSIG1, ZEB2, RHOG, HHEX, GATB, LST1, PI4K2A, ECHS1, SLC25A12, MPEG1, SNURF, TENM4, PIAS2, SNX10, TOMM34, ERO1A, GPR183, DYRK2, CBX4, BMX, TMSB4X, MAF, STX1A, MSC, NDUFAF4, TSPAN4, SPX, ANKRD24, SSR1, RUBCNL, CSNK1E, FKBP1C, ACTR3C, TRIM58, PGBD2, ENY2, ST8SIA6, ZNF761, FOLR2, KCNIP3, IDH1, COX7B, HSD17B2, VSIG4, RFX6, PMP22, EIF3G, CSNK2A2, MRS2, FXN, CCR7, RIOK1, FAM120A, GPR34, CNRIP1, ZNF114, G6PC3, CNTN6, PLEK, CA4, ACER2, ERP44, LIMS3, CHD2, SELENON, FLT1, HMGB3, RNF222, NEK11, ADCK1, SH3PXD2A, BHLHE40, NAALADL2, LARS2, PTPRK, APMAP, WNT2, BLVRA, PGLS, TECR, TRPM2, ATP5F1B, FBXO22, SNX29, CUEDC2, NEBL, WFDC1, SMIM30, GSTK1, KCTD12, IFITM2, URB2, GALE, MICAL3, AKIP1, ASAH1, FUT4, UPK2, TLR1, RXYLT1, CCDC163, PSG11, MBOAT1, SASH3, CCDC183, CST6, PPP1R12C, LAMA2, HENMT1, TESC, SLC16A10, C5, FPR1, VCP, ILDR2, MYO1B, FAM20B, ASTE1, PPP1R15A, RAB3IL1, SH3BP5, TBC1D9, LRRC4, MAFF, FOXJ3, PIP4P2, ATG16L2, PLEKHO2, CGB5, CMKLR1, GLUL, HMGB1, NDUFB9, LRATD2, MRPS30, SMURF2, UBALD2, ENPP2, ATP5MC2, CHPT1, COQ9, POLD2, KL, EBF1, ATP5F1A, SERPINF1, ARHGEF4, GP6, SLC6A8, SLC45A4, P4HA1, SERPINB9, PHYHIP, SELE, SLAMF1, PKD2, ZNF662, RCSD1, UTF1, GADD45G, FAM120C, ST6GAL1, HILPDA, DOK6, CYP11A1, COL17A1, FBN2, TMEM86A, HACD1, ELL, KCTD20, SLC38A3, ARMH4, CAPRIN2, CMYA5, TMEM176A, ADSL, SERPINA3, INHBA, XPO4, PSMB4, LRIG3, VSNL1, ADGRA3, PDGFC, IL1RAP, IDS, VWA8, UBAC1, SRPX, C10orf90, PCBD1, TMEM273, BCL6, AKR1A1, ARFGEF3, CORO2A, VAV1, ENG, CARD16, CATSPERB, INAFM2, GASK1A, CAT, USP10, LRRC8A, GATA1, BHLHE41, COL6A2, WDR11, MPP1, SNTB1, MED12L, KEAP1, GCLM, LAMC3, FGF7, FERMT3, IFT25, PLCB2, CLIC3, KCTD3, ALYREF, RASSF8, FGD6, LY6D, MAN1C1, NPL, COX5A, RFLNB, CTSC, AKT1, HCK, PRRG1, SLC17A5, SELENBP1, HTRA4, PNCK, LHB, RAP2B, SLC11A2, CD37, IGSF8, HEXB, STK17B, EYA2, TOM1L1, MRPS15, DOK3, PCOLCE, LYN, KRABD1, CCDC181, VPS45, F13A1, CALM1, DEFA1B, MXD1, TIPE2, TLR8, CFAP97, PSMC1, B3GALNT1, MRPL24, MNDA, EGFL6, SLIT2, TFAP2B, EFNB1, INHA, PIK3CB, GABARAPL1, SNRNP40, TUBA4A, VTN, BNIPL, KCNJ5, TET3, AIFM1, HTRA1, FAHD2B, ASB2, TANGO6, FOXRED2, SOD1, GGTA1, CDO1, SH3BP2, C5orf46, TMEM192, ERCC1, ABHD3, RNF223, RASL12, CPT2, INMT, KYAT1, APLN, MAP3K9, PRKCB, KRT19, PIR, FERMT1, ADORA2A, CX3CR1, TUBA1A, TRAF4, MYOF, RASEF, PSMA7, ARPC5, ANKH, PHLDA2, QPCT, PNPO, TPBG, AHCYL2, CGB8, MTARC1, CALHM4, SLCO4A1, DLX5, SNX7, STXBP6, PPP1CA, CYB561A3, RFX5, PLCG2, CD200R1, VRK2, TKT, OSBPL11, PSMB3, NDUFA9, GALNT11, RAB39A, DYNC2I1, CYTH4, PLCL2, PFKFB2, NIPSNAP2, PDE7B, SLC22A3, SLC20A1, TMEM237, P2RY2, STEAP3, GRIN2C, CTDSPL, SFXN3, SH2B3, DNAAF10, ACBD4, NINJ1, DSP, DHRS4, ATP8B4, CYSTM1, SLC26A2, MILR1, CPLANE1, NDUFB2, LDHB, CYP4V2, PIK3CG, NUP210, ZFAND5, RAP1GDS1, DLG2, TGM1, PPL, SREBF1, GPIHBP1, ADAP2, LAMC1, DBNDD2, MATN2, BCAT2, HIGD1B, TRIP10, RDH13, EFHD1, HSF5, MAD2L2, SH3BGRL, TXNDC5, CDK19, UBB, MCM6, SNRPC, RPL7A, GNAS, NELFCD, GUCA2A, PID1, A2M, AP3M2, LCP1, PAQR7, LGI2, SMIM5, PGAP2, IDO1, MBD2, CCDC149, CD84, GLRX, PARP1, TGFBR2, BMP5, SPI1, SPON1, ANPEP, SPRED1, MOB3C, MAST4, PDZRN3, NDUFAF5, MEST, TPK1, CFAP263, TSPAN3, ADCY3, UBE2Q2, YWHAB, FAR1, RADX, MTSS2, DEFA3, LAP3, SMARCD1, EPS8L1, SETMAR, BTD, NPNT, GRINA, MARS2, ATRNL1, BASP1, DPH5, HACL2, GFOD2, ITGA5, LRRC39, ACO1, ADRB1, TMT1B, NRP2, HPGDS, ADGRL2, CERS2, PLEKHA6, ARHGAP45, EPHX1, PAPPA2, PJA1, MAP7D2, MYO1A, SEL1L3, DESI1, GYG1, SLC25A5, P3H2, GIMAP5, LAPTM4B, BLMH, TMEM168, WLS, CHKA, ANO1, OXCT1, C8orf88, ZNF641, SYDE1, NIPSNAP3A, SMAGP, KCNF1, ACSS1, ARRDC3, TP53INP2, MLPH, FRMD4B, PIK3CD, PDK2, STAB1, SPATA6, TMEM236, EZR, SMIM19, CFAP58, GSE1, CRYL1, TRIM24, CCND2, MYO7A, SFXN2, GNA15, MTSS1, SNX12, HSPD1, SLC16A3, ARRB2, TSPAN9, LYVE1, B3GNT2, C11orf52, PARL, DGLUCY, NECTIN4, HS6ST2, MIF, FRMD6, OBSCN, TCAF1, LEP, SLC18B1, TBC1D22A, COMMD1, PSMD3, GNG2, KMT2E, MFF, RGL1, PAM, ITPR1, TSPAN33, AASDHPPT, TMEM35B, ELOVL2, HK2, TFPI, SPP1, TNFSF12, LATS2, GNPTG, CLDN9, ASS1, PLAG1, CACNA2D4, KIF2A, RAB25, ELMO1, IGSF6, USP13, FAM120AOS, PKNOX2, ZNF433, DPYSL3, SIGLEC1, DAP3, ACAD11, PLPP3, NEURL1, PNP, NME2, SIGLEC6, STEAP4, ZMYND8, FLNB, MS4A7, PGD, MPC2, CORO1A, CD180, EDEM2, KLHL42, SEMA3D, AGL, IRAG2, CCSAP, GATA3, FSCN1, MEIS2, CLMB, SEC22C, DIPK2A, IPO13, GPT2, SLC25A6, TK2, KAZN, DHCR24, CHST10, RASSF4, FCER1G, LRRC1, MTCH2, CAVIN3, YPEL4, NSMCE3, DNM2, DIO2, MS4A4A, CHST14, HAVCR2, SLC25A1, ALDH4A1, IGSF3, C3AR1, MME, FES, NPM3, SIRT5, SSBP3, GREM2, ARMC6, UBE2F, CYBB, PTDSS1, MARCHF4, MAP2K5, RDH10, PLIN2, TTYH1, ITPRID2, NCDN, KRT15, ITGA9, PPP2R5C, GRHL1, SLCO2B1, GPCPD1, WDR86, PISD, GOT2, CASP1, ATXN7L3B, TNFRSF11A, SLC35F2, DCPH1, FXYD3, COBLL1, HDIP1, PABPC4, ANKRD37, ARL14EPL, LZTS1, RAD51D, CTLA4, ARL4C, LARGE2, SLC25A3, MARCHF1, SLC9A6, RTKN, SLC7A6, ARMS2, BCORL1, TYRO3, DERL3, ENPP1, RFK, GSR, FAM20A, SLC27A2, ZC2HC1A, MCTP1, PSMB2, TMEM150A, BTNL9, HPCAL1, QDPR, LRRN3, SASH1, BTG2, GLUD1, RCAN1, ZCCHC2, CD53, DNAJC3, MAGED1, ZNF185, SLC35F6, PADI1, SYK, PSMC5, ABCD3, PTPN12, KNSTRN, MRAS, LYPD6, LY86, FPR2, CR1, AMD1, SNX17, HSD17B1, TBC1D14, GAP43, NETO2, FCRLB, SPTLC3, TTYH2, RPSA, ASB4, LPAR5, ARHGAP18, TMEM139, CENPS, SHANK2, PRKCD, TRPV2, MYC, TFAP2A, CLN6, MRPS27, SPAG4, SLC12A9, NCKAP1L, SRPX2, SCARB1, MSRA, TMEM266, SNX27, BTBD2, EIF3K, MXI1, PLTP, RALGAPA2, ERGIC1, OCRL, KLF4, ELF3, NSMAF, TIMM23, NTRK2, EPHB4, ERRFI1, SMARCA1, RNF224, PLEC, CD4, FCGRT, PXMP2, FAM13B, PLAAT3, ESD, NADK2, FILIP1, CALHM3, OSR1, SEPTIN9, MLH1, C8orf58, UBL7, TLR7, TMEM176B, SAMD5, PTRHD1, TFCP2L1, TLE4, PHLPP2, RAB15, SIRPA, FGF13, ANXA11, ZMYND11, PPP2R1A, PTPN1, ANG, ADCY7, USP39, GATM, SLCO2A1, BMP6, CDH13, ACKR2, ADAM2, AKR7A2, CLDN1, TJP2, DOCK2, POLDIP2, UQCR11, DYRK4, SGCB, NAT2, CPQ, TMEM184A, ELP5, PSEN2, EPHB6, CPAMD8, MOCS2, KIAA0319, VWCE, CMTM7, RASSF7, FBXO4, SCP2, GSTA3, EBI3, GART, GOT1, GUCY1A1, ATP1B1, MSRB2, DISP1, OXGR1, MAP9, TRAK2, MKNK1, NNT, PMAIP1, CDC25B, LRRC42, CYSLTR1, GLIS3, UST, GAS6, PLXNA1, PIK3AP1, CXXC5, SLC2A1, RTN1, NAA20, PIWIL4, PRKACB, RAPH1, NDRG1, NMUR1, OLFML3, ARNT2, LTC4S, PAQR8, ARHGAP4, CDH15, SLC9A9, CCT6A, IDI1, IFT52, PDE5A, PDPN, MTMR4, PLA2G15, GASK1B, ENOX1, CXXC1, ECI1, MID1, BCAR3, ABTB3, AIF1, FER1L5, SUCLG1, PXK, COG3, FCGR1A, ALPK3, SRSF5, HCST, SRSF8, GNA14, SLC13A4, MYO7B, ADGRA2, MED30, CCND1, RCC2, TM6SF1, NCBP3, EID1, HADHB, CD33, PTPRO, SLC7A7, UNC5C, ZNRF3, PPP1R1C, TMEM106C, DUSP1, COL21A1, LIMCH1, FKBP2, ADIRF, FGF10, HNMT, TLCD5, ELP6, KANK1, ABL1, EAF1, P2RY1, TBXAS1, CHP1, FAM43A, ARHGEF37, PRDX3, IL12RB2, PYCARD, AGPAT3, B3GLCT, FSTL3, TFDP1, DSN1, ANXA4, SLC60A2, SRSF2, RHOC

Column: mmc6.xlsx-Supplementary_table5-Gene
Genes (767): C7, ZC3H10, CALCOCO2, CEP350, CAPN6, GDPD1, CARMIL1, SLIRP, EHBP1L1, ADAMTSL3, GSTP1, PHPT1, KAT6A, VEGFA, SLC25A4, SLC31A1, SDC2, CDK1, TENT5A, S100A10, PTPRB, LRRC36, CGNL1, NME7, DYNLL2, NUDT5, GNG13, USP35, YPEL2, RPGRIP1L, DPP3, PPIL1, CAMSAP2, MKLN1, STOML2, RFTN2, BRD10, NR1D2, NIPAL1, SREBF2, SLTM, HJURP, SPOPL, CENPW, MUC15, PAQR3, DPH2, CORO6, PRR16, CDC25A, NDUFS5, TJP1, CA1, ATP5MF, PABIR1, SHANK3, ZNF366, OSBPL2, RANBP3L, ALPI, ACY1, SLC38A2, LSM4, HAUS1, FAH, GNA14, TCF19, RPL26L1, AVIL, SLC1A3, CSRNP3, ATF1, TDG, MT1X, PHF2, RPLP1, MAGED1, RRM2B, H4C4, CALCOCO1, CCDC30, LETM1, RPS21, GIMAP7, LCOR, PPIC, WDR20, CARD10, ACAT2, ATP5MC1, TMEM43, PGPEP1L, SLC19A1, SLC36A1, MRPS17, ITGB8, ACP6, DNAJB9, RSF1, IRF2, TEK, HBD, COX7A2, TMEM97, CHCHD6, PUSL1, FRMD3, H2BC9, MAL2, AMBRA1, GLUL, CLEC3B, PSMG1, NMRAL1, CTF1, PREP, TANC1, CKAP2L, PSAT1, ANGPT1, CEP78, SPART, IFIT2, VKORC1, ADCY4, CYGB, ARHGEF12, SLC25A6, IGIP, SHMT2, CFAP68, NTAN1, TOE1, ORC6, SEPTIN4, CX3CL1, GTF2A2, PSENEN, BAG1, NPM3, SUSD2, VSIG10, TMC7, NIBAN1, MRPS11, MED17, MMP28, ZNF593, NRARP, HLF, COQ2, OSBP, H2AZ1, LDLR, DDB2, WAC, DNAH2, LTBP2, HAND2, TRPC6, TSPAN7, ERGIC3, SH3PXD2B, TTC39C, CDCP1, MAGIX, TJP3, PJA2, ELK4, LAMA4, EIF3M, RASIP1, FAM193B, ANKDD1A, MEOX2, PGAP3, CETP, SPTB, ARMC6, AFF3, VIPR2, SYTL4, CFAP410, CREBL2, PDIA4, TIMD4, GIMAP1, CGGBP1, ADAMTS20, SGK1, NOP10, POPDC3, FJX1, ARAP3, LMNB2, ZBTB24, ARPC1B, VGLL1, STX7, SLC38A4, PLCB1, PEAR1, ZNF148, SQLE, GATAD2B, LYST, PPP1R12A, SARS2, NDUFA2, TTC19, GLA, APEX1, ZRANB3, CYP19A1, H3C7, ANO2, PDE6G, ITGA3, GIMAP8, MT1G, H4C6, TMEM87A, ZSCAN18, TNPO1, DAAM1, AUTS2, SLC26A11, MRFAP1L1, NECTIN3, ECI1, TIMM9, PHLDA2, DKK3, FASN, EID2, MECOM, CEP70, MMP19, PI4K2B, DARS2, DBF4, ARHGAP12, NTS, ATP6V0A4, RRAS2, BOLA3, CCND3, PRDX1, GNPTAB, SERTAD1, NR1H3, UBASH3B, POLR2K, UNKL, ATAD1, JUND, TMEM154, CKMT1B, ZNF471, PDSS2, RPA2, PHIP, LMLN, MFNG, RGN, PIP5K1B, FBXW11, FHIP2A, TRIM52, EPHA3, CRH, TP53I3, DAGLB, MSI2, SNX5, PGM5, PNO1, PAIP1, MYCT1, HSPA12B, LNPEP, FOXM1, CD300LG, CFH, NACC1, HSD17B10, MMRN2, CLCN3, NRIP2, SLC26A6, HAUS4, HNRNPAB, YY1AP1, GLB1, MAPK4, GMEB1, MYORG, USP31, A2M, CDH6, DNASE2, DICER1, HSPB6, DNAAF2, URB2, PAPPA, OTUB2, ZNF345, TSPAN18, SFXN2, ARHGAP4, MYO1D, CX3CR1, CDK3, MRPS5, TMSB10, ASB2, PEMT, RNASEH2A, ARHGAP17, HBB, DCTPP1, PRDX6, LARGE2, CKS2, YARS1, CDKN3, EXPH5, EPB41L2, SEPTIN12, VWF, IDH2, EDA2R, MRPL37, RABEPK, KANK3, DEPDC1, RPL28, PCDHB15, ARID2, SERINC3, GCOM1, STRBP, FARSB, RDH16, MME, CD34, SGPP1, LEMD3, PLCB4, MAPK14, ROMO1, C1QBP, PTGES, SH3KBP1, YTHDC1, CTSB, NOP16, MLX, NDUFV3, IMPDH2, B3GNT4, SON, RPL39L, CFL1, TRAF4, PPIP5K1, MRPL51, CENPO, MPI, GAS7, RTL8B, DAP, NIT2, POLR2F, PCM1, RRP12, ABLIM3, INPP5D, ST6GAL1, PDCL3, NDUFB3, KIAA1549, CXCL11, WDFY3, SNUPN, SLC25A19, DIPK1B, OR51E1, SF3B5, NRXN3, GPR20, NANS, PRDX4, ARHGEF6, CDIN1, RASGEF1B, LIPH, MAPT, OAT, SVEP1, C1QTNF9, SDHC, PARP2, EARS2, TMEM144, TNNT3, SLC34A2, DLGAP1, ZNF646, CTNNBIP1, TSEN2, CREBBP, FZD4, ZNF548, LRTOMT, GIGYF1, CDC45, DHRS9, CDK14, XPO5, SSPN, ACE2, STAT5B, TLK1, FMNL3, CLIP4, PDLIM5, PAICS, OLR1, CCNYL1, CCDC85A, ZNF197, VCAM1, TTK, HIVEP2, GINS4, RXRB, PFKFB4, TRIM22, MTARC1, DDX31, WDHD1, SHMT1, TUFM, C4orf33, COBLL1, ATP5MJ, SLAIN2, CENPN, LGALS3, ZNF469, MMS22L, COX4I2, CCDC97, NHP2, DDX17, ACTB, GTF3A, H3C8, PIP, SORCS2, LRRC8C, GLCE, CHST15, ZSCAN4, UQCRQ, SNF8, GOLM1, PRDX2, CAVIN2, CDYL, CDKN1C, AHR, MC1R, MRPS15, KBTBD2, TMEM237, PLSCR4, CMAS, OGFRL1, TOMM5, PHF6, DYNLT5, GPHRA, CEACAM1, BIN2, GIMAP6, SGIP1, ZBTB44, ZNF212, NIPSNAP1, CGA, GINS3, NDRG4, CYTH3, IGF2BP2, CALHM5, FNDC3A, EFHC1, MRPS33, DPEP2, GAPDH, ANGPT2, TXN, IQGAP3, OSBPL1A, SLC67A1, HMCN1, RFC4, KAZN, SP1, NDUFA3, GLE1, SPEN, PELI1, RAI14, MRPL4, CCNE1, TMX1, CAMKMT, TP53INP1, SRA1, PLA2R1, ACVR1, SNRPD1, PPM1A, ARGLU1, APOL3, PIK3CB, TMEM268, ELOVL7, NRN1, RORA, HMBS, PHF23, SLC25A1, HEYL, RIPPLY1, TUG1, SND1, MSRB3, H2BC14, RPL29, CLNS1A, SGMS1, FGD3, RPL6, POLR3K, VEGFD, FAM162B, DPP8, PHF3, REN, PTK2, FAM241A, NOTCH3, GARRE1, NFAT5, CCNQ, ANKRD17, GNE, TTC38, ZNF726, SRPRB, SERF2, PPP1CA, ETHE1, ZNF730, AGTR1, FZD1, AKAP7, S100A11, ZNF136, ATP5PF, ZNF460, PSMB2, NPDC1, CASQ2, SLC25A15, HSD17B2, ATP5PO, TP53I11, SLC35D2, GBP2, MTHFD2, ARID5B, EXO1, CLDN16, UFC1, LPL, NME1, KCNT1, ADRB2, NAGS, PTDSS1, PECAM1, BORA, GPT2, PGAM4, PGAP2, ZNF217, CLCA2, CKMT1A, PHB2, OLA1, CTCF, B4GALT7, FCHSD2, RRP9, SMAD6, SLC10A6, YBX1, FIBP, RBBP6, AP1S1, GPI, LIN7A, PGAM1, TMEM147, RAB40B, TRUB2, TREM1, CILK1, ZBTB6, EXOSC1, CNOT6L, PGD, RHBDF1, MOXD1, CRCT1, SKA3, GNPNAT1, PRKCE, DYNC2I2, UACA, SRM, FAM50B, SAT1, ZNF582, HECW2, FOXD2, PRELP, TPD52L2, WNT7A, MRTFB, PAN3, CTSO, EP300, TBX2, MRPL17, SNAP23, ODAD4, ARHGEF26, LHPP, GBP4, USHBP1, MCM5, MRPL14, NR1D1, CNOT12, PHGDH, PDE5A, ATP1B2, ALPP, ZNF333, ZNF135, QPRT, DDR2, UGGT1, SPTAN1, CSTF1, CAP2, ORC1, AGA, FZD7, BPTF, METTL1, TAOK1, SNRPF, ZMYND11, THSD7A, RANBP1, JPT1, ESPL1, SCAF8, TRIM39-RPP21, ASNS, EIF3I, CLDN10, GPSM2, DIS3L2, ZNF608, MPZL1, TNFRSF14, INO80D, ZFP92, GTF3C6, SHQ1, C1orf21, HIGD1B, PGBD5, IQCN, SMAD4, EDNRA, ERVMER34-1, AMN1, GUCY1A2, CLDN14, CDC50B, TCF15, VASH1, RAB5C, ZNF75A, PLCL2, LYPD3, RPSA, TAPT1, MTMR11, EYA1, KIF24, ECHS1, TSKU, POP5, RIPK3, CYB5R2, SLC1A5, PGP, L1TD1, NRP2, AURKA, SEC11A, BICC1, MDK, NEDD4L, ROBO4, PPP2R5C, OVCA2, ADAMTS3, BMP6, RPA1, WNT2B, NR3C1, PRELID1, DCUN1D5, EBP, KL, TXNIP, RBM26, AIFM1, ENO1, ZNF256, MED21, SH2D3C, DHCR7, DDX59, BCL2, PRDX5, SMG7, TC2N, LCMT1, PEBP1, PTAR1, CMTM6, MTHFD1, CTNNAL1, RTP4

Column: mmc7.xlsx-Supplementary_table6-Gene
Genes (696): GATA1, RAD51D, PLEKHA6, SNRPC, OSBPL11, MSC, AMD1, FLT1, RAB25, SSBP3, PISD, GNA14, SMARCA1, ADGRL2, SASH1, SRPX2, FOXRED2, GALE, PLEC, NEK11, AHCYL2, KCTD3, PNPO, UBAC1, SLC27A2, RGS10, HBEGF, PADI1, IPO13, GSTA3, FOLR2, UPK2, ENPP2, MSRB2, LRRC42, ADAP2, PTDSS1, CRH, GART, PIAS2, ARPC5, HHEX, AP3M2, PTPRK, PFKFB2, PPP1R15A, CCND2, ATP2B1, GATB, SNX29, KLF4, ALPK3, PRKCB, PDE5A, SERPINB9, PAPPA2, HILPDA, RASSF7, KRT15, SYDE1, MILR1, SNX17, PLAG1, C5, RFX5, SLC25A12, ADORA2A, COL21A1, MTSS1, LTC4S, SNX10, TLR8, MRPL24, UQCR11, SRSF8, KANK1, BLMH, ELL, NNT, FAHD2B, RPL7A, SLC38A3, TRAF4, MATN2, DYRK4, EGFL6, PHYHIP, GSR, MTMR4, KL, MKNK1, CSNK2A2, MBD2, STEAP3, ACBD4, CASP1, CAT, USP10, ADGRA3, NPL, IDO1, MAP2K5, PIR, BHLHE40, SERPINF1, PIK3CB, P3H4, NSMAF, DPYSL3, NETO2, NME2, SLC20A1, PDPN, TRIP10, SLC7A6, AKIP1, MRPS30, KAZN, RAB15, QPCT, GSTK1, TFAP2B, FBXO22, USP39, INHBA, ANXA11, ALDH4A1, TSPAN9, HACL2, NEURL1, TM6SF1, MRS2, CORO2A, FAM20B, NEBL, TET3, ECI1, SPI1, LIMD1, TLR1, MNDA, CBX4, SCARB1, ARHGAP4, MYO1B, CRYL1, GP6, TRIM24, DLG2, BCL6, HPCAL1, ADSL, HMGB1, DCPH1, RCAN1, EIF3K, BTD, TNFRSF11A, LAP3, MAGED1, KCTD12, HTRA1, IFT52, PLA2G15, TSPAN4, RAP2B, RNASE1, FBN2, GLB1, CD37, BCAR3, SLC7A7, INHA, GUCA2A, PHLPP2, PSEN2, LRRN3, TSPAN3, HSD17B2, ZC2HC1A, FXN, RBBP7, F13A1, ADGRA2, PARL, HPGDS, CTLA4, LY6D, SPON1, WFDC1, OXCT1, IL1RAP, LEP, LYVE1, BMP6, ZEB2, GADD45G, MAN1C1, NDUFA9, FPR1, NDRG1, SEL1L3, IDI1, CHD2, NDUFAF4, SASH3, PLCG2, USP13, PSMC1, SPTLC3, G6PC3, TBXAS1, CNIH1, DESI1, SNRNP40, CNTN6, COL17A1, TPBG, SYK, PID1, FSTL3, NCDN, FES, SPATA6, MYC, GALNT11, PMAIP1, BCORL1, STX1A, PNP, SELENBP1, BMX, EPHB6, SLC12A9, VTN, ENPP1, RGL1, ELP5, LCP1, PTPN12, ATP1B1, SH2B3, POLDIP2, FERMT1, UBB, FOXJ3, TFPI, CYBB, AKR7A2, GNA15, ZMYND8, KIAA0319, SH3BGRL, UTF1, PTPN1, TMSB4X, VCP, LGI2, PPP2R5C, STK17B, COL6A2, MXI1, DAP3, FBXO4, MEIS2, MYO7A, PRRG1, CR1, GFOD2, PLCB2, TRPV2, SLC25A1, NINJ1, YWHAB, ELP6, FKBP2, FGF13, STAB1, PGLS, ABCD3, RTN1, SLC25A6, TMEM176B, SH3PXD2A, NCBP3, CDK19, ERO1A, ZFAND5, VAV1, TCAF1, EID1, NUP210, MAF, APMAP, NELFCD, TUBA4A, MPP1, GOT2, DOCK2, MORC4, PARP1, LST1, GRINA, SLC26A2, IDS, P2RY1, ANO1, FLNB, SLC9A6, ITPR1, SLCO2B1, SLC6A8, SLC16A10, TJP2, PCBD1, GIMAP5, CCDC181, VSIG4, ST6GAL1, CHP1, CD53, GAS6, ENG, COMMD1, RHOC, ELF3, B3GNT2, MYO1A, ATXN7L3B, C3AR1, SLC11A2, QDPR, CLIC3, CERS2, BIN1, EFNB1, GYG1, CX3CR1, BCAT2, VSNL1, EBI3, WLS, PDK2, FCGRT, ARRB2, HACD1, NAT2, AIFM1, GPR183, TMEM45A, GCLM, SREBF1, PXMP2, DLX5, ADAM12, CXXC1, SMAGP, MXD1, MYOF, DIO2, PROCR, DNM2, TECR, PMP22, MPC2, CDC25B, RASSF4, FUT4, MID1, SLC22A3, GRIN2C, HCK, MNMIP1, CD4, ASB4, ARMC6, TGFBR2, CPQ, ASAH1, MIF, DHCR24, PRKCD, BMP5, HSPD1, PSMA7, PKD2, NRP2, GATM, VRK2, CMKLR1, NDUFB2, IDH1, MAP3K9, MME, HMGB3, DBNDD2, ELMO1, DNAJC3, TRAK2, PLCL2, ASTE1, SLCO2A1, ANG, COBLL1, RAB3IL1, CHPT1, PSMB3, CUEDC2, PPP2R1A, EIF3G, PI4K2A, IGSF6, KRT19, GNAS, DUSP1, DYRK2, KCNJ5, TXNDC5, HADHB, ZNF185, SRPX, FEZ1, SOD1, TPK1, LYN, RFK, RASSF8, LAPTM4B, ZCCHC2, FXYD3, ADCY3, SHANK2, ADCY7, CLDN9, SCN9A, COX5A, HIGD1B, CYP11A1, PDZRN3, FGD6, MRPS15, FCGR1A, LAMC1, FAM120A, GATA3, RANBP17, SH3BP2, HNMT, TLR7, MRPS27, CST6, ITGA5, PSMD3, GREM2, TBC1D22A, AGPAT3, ANPEP, PLTP, IGSF3, SELE, SIGLEC6, SLC13A4, ATP8B4, FAM120C, ADAM2, TMEM106C, SLC2A1, CLN6, TYRO3, PPL, B3GALNT1, SMURF2, KEAP1, PGAP2, ECHS1, CHST10, SPP1, TUBA1A, GOT1, ADIRF, DPH5, AGL, ANXA4, LIMCH1, SIGLEC1, BLVRA, PSMB4, AASDHPPT, KCTD20, FGF7, MS4A4A, SUCLG1, EPS8L1, COQ9, GAP43, XPO4, CDO1, NMUR1, RASL12, KIF2A, RAP1GDS1, TFAP2A, IL12RB2, SFXN3, OLFML3, PHLDA2, SSR1, TREM1, PIK3CG, MYO7B, CA4, PLEK, TRIM58, PSMC5, GLUD1, PABPC4, ERP44, SLC25A3, PDE7B, CATSPERB, SLAMF1, MCTP1, TOM1L1, SERPINA3, DEFA1, CSNK1E, SLC35F2, TK2, ARHGEF4, MLPH, DHRS4, TTYH1, SLC25A5, ZMYND11, FPR2, NPM3, MSRA, TRPM2, SLIT2, GLUL, LRRC1, INSIG1, A2M, ITGA9, ELOVL2, CDH13, COX8A, LY86, TMEM168, EPHB4, P2RY2, P4HA1, SLC16A3, ACO1, LHB, MTCH2, CCT6A, FAM13B, SH3BP5, PAM, FRMD4B, PCOLCE, MAP9, SMARCD1, CDH15, LZTS1, PDGFC, CCND1, SLC35F6, CD33, URB2, ENOX1, PIK3CD, ERCC1, PLPP3, WNT2, TESC, SCP2, PGD, STXBP6, ATRNL1, ACKR2, KCNF1, AKT1, MRAS, TOMM34, PRKACB, CD84, BTBD2, SIRT5, MEST, EZR, HSD17B1, PPP1CA, SPX, PKNOX2, DOK3, VWA8, DSP, FCER1G, UST, ESD, ASS1, CCR7, TFDP1, ANKH, CORO1A, WDR11, SIRPA, GABARAPL1, AKR1A1, GLRX, SRSF2, EPHX1, SNX7, SCAMP5, POLD2, EFHD1, MICAL3, SRSF5, SNX27, DSN1, MOCS2, ABHD3, AIF1, CADM3, OCRL, HEXB, BHLHE41, ARL4C, TGM1, CD180, LARS2, CALM2, SETMAR, MCM6, CTSC, PRDX3, P3H2, TNFSF12, IFITM2, BASP1, PJA1, TFCP2L1, LAMA2, UNC5C, CPT2, BTG2, PLEKHO2, OBSCN, MFF, SLCO4A1, TENM4, LDHB, CHKA, ARNT2, PLPPR2, SEMA3D, CYSLTR1, MLH1, EYA2, TBC1D9, TKT, PSMB2, SLC17A5, SGCB, MAFF, STEAP4, EDEM2, PTPRO, SPAG4, IFT25, CAPRIN2, NCKAP1L, ADRB1, CD28, TMEM176A, PYCARD, RHOG, PLIN2, HK2, FSCN1, COX7B, CYTH4, PLXNA1, CLDN1, ABL1, GSE1, TLE4, CALM1, LAMC3, NTRK2, SNTB1, CTDSPL, ENY2, VPS45
